Paper: PMC9548571
Source: Rummagene, which extracts columns of genes from supplementary tables. Genes are given as human symbols even where the study used another organism, and not in the table's order.

Column: Table1.XLSX-Table_1-GENE
Caption: Click here for additional data file
Genes (65): RERE SMN1 TDRD7 EHMT1 DNMT3B BRPF1 KMT2E AIRE PRDM12 MECP2 CHD1 KDM6B KDM5C KMT2D ASXL1 KAT6A SMARCA4 LBR PHF6 RAI1 PRDM16 CBX2 HDAC4 CHD2 EZH2 MORC2 ATRX CHD7 KMT2A CREBBP CHD3 CHD4 HR BPTF SRCAP KMT2B ASH1L NSD1 HDAC8 HDAC6 ALG13 ASXL2 DNMT1 KAT6B SETD2 ZMYND11 KDM5B KMT5B KMT2C RAG2 EED BRWD3 KDM1A DNMT3A EP300 TAF1 KDM6A SETD5 MSH6 MBD5 PHF8 SMARCA2 ORC1 CHD8 NSD2
